Paper: PMC4150121
Gene lists read by software from the paper's tables and supplementary files (Rummagene). Names were converted to human gene symbols, whatever the organism studied; row order is not kept.

Column: jgenv02p0121s2.xlsx-Sheet1-Supplementary_Table_1_1_769_genes_after_pair-wise_contrasts_of_the_three_groups_of_Craniosynostosis_significant_at_p_0_001_NLP_3
Caption: and C>B; C<A and C<B. The 1,769 genes satisfying those contrasts are listed in **Additional file 2**  Supplementary Table 1  Click here for additional data file
Genes (1733): AAMP ABCF3 ABHD12 ABLIM1 ABRAXAS1 ACACA ACAN ACAP2 ACAT1 ACIN1 ACTA2 ACTN1 ACTN4 ADAMTS14 ADAMTS2 ADAR ADARB1 ADD3 ADGRA2 ADGRL4 ADIRF ADM ADM2 ADPRS ADRM1 ADSS2 AEBP1 AEN AFAP1 AGTRAP AHNAK AHNAK2 AHRR AHSA1 AIDA AK2 AK3 AK5 AKAP12 AKR1A1 AKR1B1 AKR1C1 AKT3 ALAD ALAS1 ALCAM ALDOA ALDOC ALG3 ALKBH2 ALKBH5 ALPL AMBRA1 AMIGO2 AMMECR1 AMMECR1L AMPD2 ANK2 ANKRD1 ANKRD28 ANKRD37 ANKRD50 ANKZF1 ANTXR1 ANXA11 ANXA2 ANXA4 AP1S1 AP3S1 APBB1 APLP2 APP APPL1 APTX AREL1 ARFGAP1 ARFIP2 ARFRP1 ARHGAP10 ARHGAP17 ARHGAP21 ARHGAP23 ARHGAP5 ARHGEF10 ARHGEF12 ARHGEF18 ARHGEF2 ARHGEF25 ARHGEF40 ARIH2 ARL6IP5 ARLN ARMCX3 ARMCX6 ARPC4 ARPC5L ARSB ARSJ ASAP1 ASAP3 ASB1 ASCC1 ASF1A ASPH ASXL2 ATAD3B ATF1 ATF7 ATG101 ATG4B ATG4D ATL1 ATM ATP10A ATP10D ATP11C ATP13A2 ATP5F1A ATP5F1B ATP5MC1 ATP5MC2 ATP5MF ATP5MJ ATP8B1 ATP8B2 ATP9A AVEN AVPI1 B2M B3GAT3 B4GALT7 BABAM2 BAG3 BAK1 BAMBI BAX BAZ1A BAZ2A BBS1 BBS2 BCAP31 BCAR1 BCAR3 BCCIP BCKDHA BEX1 BEX3 BID BLTP1 BMP1 BMS1 BNIP3 BNIP3L BOP1 BPNT1 BRD1 BRD8 BRMS1 BRMS1L BROX BRPF1 BTN2A1 BUD23 BYSL BZW2 C14orf132 C19orf25 C19orf53 C1QBP C1orf198 C2CD2L C2orf69 C6orf89 CA12 CALD1 CALHM2 CAMK2D CAMK2N1 CAMLG CAMTA1 CAP1 CAP2 CAPN10 CASP6 CAST CAV1 CAVIN1 CBR1 CBX3 CBX4 CCDC137 CCDC51 CCDC92 CCL2 CCNG1 CCNI CCNQ CCNT1 CCNYL1 CCPG1 CCT3 CCT4 CCT7 CCT8 CD109 CD164 CD248 CD47 CD58 CD9 CDC25B CDC42BPA CDC42BPB CDC42EP1 CDH11 CDK19 CDKN1A CDKN2AIP CDKN2B CDR2L CEP43 CEP63 CERT1 CETN3 CFAP20 CGGBP1 CHAC1 CHCHD2 CHMP3 CHMP4A CHORDC1 CHPF CHRAC1 CHST11 CHST15 CHST3 CHSY1 CHSY3 CHTF8 CHTOP CIAO2A CIBAR1 CKS1B CLDN12 CLDND1 CLK3 CLNS1A CMTM6 CMTM7 CNBP CNIH1 CNIH4 CNP CNPY2 CNPY3 COBLL1 COG1 COG5 COL11A1 COL12A1 COL14A1 COL5A1 COL5A2 COL7A1 COL8A2 COMMD2 COPZ2 COQ2 COX7A2 COX7B COX7C CPEB2 CPOX CPQ CPT1A CRCP CREB3 CREBL2 CRIP1 CRIP2 CROT CRTAP CRYAB CRYZL1 CSF1 CSNK2A1 CSPG4 CSRNP1 CSRP1 CSTF1 CTBP2 CTDSP2 CTDSPL CTH CTNNA1 CTNNBIP1 CTSA CTSK CUL4B CXCL12 CYB561A3 CYBA CYBRD1 CYP2U1 CYRIB CYSTM1 CYTH3 CZIB DAAM2 DAB2IP DACT1 DAG1 DAGLB DAP3 DAPK3 DARS1 DBI DBNDD2 DCAF8 DCBLD2 DCLK1 DCP1A DCP1B DDA1 DDAH1 DDHD2 DDIT4 DDR2 DDX10 DDX17 DDX19B DDX23 DDX24 DDX47 DDX5 DDX56 DEDD2 DEK DENND2B DESI1 DEXI DGLUCY DHCR24 DHX30 DHX33 DIABLO DIS3L DLG4 DMAC1 DMXL1 DNAAF9 DNAJA1 DNAJA2 DNAJB2 DNAJC10 DNAJC13 DNAJC25 DNAJC5 DNAJC7 DNMBP DNPEP DNTTIP2 DOCK1 DOHH DOK1 DOLPP1 DPAGT1 DPH2 DPH7 DPY30 DPYD DPYSL2 DRG1 DSP DSTN DTNBP1 DTX3 DTX3L DUS1L DUS2 DUT DYNC2LI1 DYNLT2B DZIP1 E2F7 EAF1 EARS2 EBF1 EBNA1BP2 ECH1 ECHS1 ECM2 EDARADD EDC3 EDIL3 EEA1 EFR3A EGFR EGLN1 EHBP1L1 EIF2AK2 EIF2B2 EIF2B3 EIF2B5 EIF3B EIF3D EIF3E EIF3F EIF4A1 EIF4H EIF5A EIF6 ELK4 ELOA ELOB ELOF1 ELOVL1 ELOVL5 EMP2 ENAH ENC1 ENDOD1 ENO1 ENO2 ENPP2 ENTPD5 ENTPD7 ENTR1 ENTREP3 EOLA2 EPB41L2 EPHA2 EPS15 EPS8 ERAP1 ERI3 ERLIN1 ERO1A ERP29 ESYT2 ETAA1 ETFB EXOC4 EXOSC2 EXOSC4 EXOSC5 EXTL2 EZR FABP3 FAF2 FAH FAM111A FAM162A FAM174A FAM180A FAM216A FAM219A FAM53C FAM8A1 FARP1 FARSA FAS FASTKD4 FBLIM1 FBLN1 FBLN2 FBLN5 FBN1 FBXL17 FBXL19 FBXL7 FBXO11 FBXO17 FBXO21 FBXO30 FBXO4 FBXW2 FCHO2 FCHSD2 FERMT2 FEZ1 FGF2 FHIP2A FHL1 FIG4 FITM2 FKBP2 FKBP4 FKBP9 FKTN FLAD1 FLNC FNBP1 FNIP2 FOXD1 FSTL1 FSTL3 FTH1 FTSJ3 FURIN FXR2 FZD4 FZD7 G6PC3 G6PD GABARAP GABPA GADD45A GADD45B GAK GALNT1 GALNT16 GALT GAPDH GAS1 GCLM GDI1 GDNF GEMIN6 GEMIN7 GFER GFOD2 GFPT2 GGPS1 GGT5 GIGYF1 GIGYF2 GJA1 GLA GLCE GLE1 GLG1 GLIS2 GLO1 GLOD4 GLRX5 GLUD1 GLUD2 GLUL GM2A GMDS GNAQ GNB4 GNG11 GNL2 GNPAT GNPDA2 GNS GOLM2 GOSR2 GPATCH4 GPC6 GPCPD1 GPI GPNMB GPR137 GPT2 GRAMD1A GRAMD2B GRB10 GRB2 GREM1 GRHPR GRINA GRPEL1 GRWD1 GSTK1 GSTM1 GSTM2 GSTM4 GSTP1 GTF2A1 GTF2F2 GTF3A GTPBP4 GYG1 GYS1 GZF1 H1-2 H3-5 HABP4 HACD3 HADH HAPLN3 HARS1 HARS2 HAUS1 HAUS4 HBEGF HDAC3 HDGF HDHD5 HEATR5A HECA HECTD1 HECTD2 HERC1 HEXA HEXIM1 HGS HGSNAT HILPDA HINT1 HIVEP2 HK2 HMGN4 HNRNPC HNRNPH2 HPCAL1 HPS3 HPS6 HS1BP3 HS6ST1 HSD17B11 HSDL2 HSP90AA1 HSP90AB1 HSPB2 HSPB7 HSPD1 HSPE1 HSPG2 HSPH1 HTRA1 HTRA3 HYAL2 IARS2 ID4 IDH1 IER5 IFFO2 IFI27L1 IFI35 IFI6 IFIT3 IFIT5 IFITM2 IFNAR1 IFT122 IFT22 IFT25 IFT52 IFT80 IGF1R IGF2R IGFBP2 IGFBP5 IL10RB IL11 IL11RA IL13RA1 IL17RC IL6 IMP4 IMPACT IMPDH1 ING4 INPP5A IP6K2 IQGAP1 IRF2 IRF2BP2 IRF9 IRS1 ISCU ISG15 ISG20L2 ITGA11 ITGA6 ITGB3 ITGB3BP ITGBL1 JAG1 JAGN1 JAK1 JAK2 JAM3 JDP2 JMJD6 JUN KANK2 KANSL2 KAT2A KATNB1 KAZN KBTBD2 KCNG1 KCNK6 KCTD15 KCTD3 KCTD5 KCTD9 KDM1B KDM3A KDM4B KIAA1191 KIAA1217 KIAA2013 KIDINS220 KIF1C KIF3B KIFAP3 KIFC3 KLC2 KLF16 KLF3 KLF4 KLHDC2 KLHL18 KLHL21 KRI1 KRIT1 KRT34 KRT7 KYAT3 LACTB2 LAGE3 LAMA1 LAMA4 LAMB2 LAMC1 LAMP1 LAMP2 LANCL2 LAPTM4A LARP6 LARS2 LAS1L LATS2 LCMT1 LDB1 LDHA LDHB LDOC1 LEO1 LEPR LEPROT LETM1 LGALS3 LHFPL2 LIF LIMD1 LIMK2 LIMS2 LIN7B LITAF LMO7 LOXL2 LPAR1 LPCAT4 LPP LPXN LRBA LRCH3 LRIG1 LRP1 LRP11 LRP12 LRRC28 LRRC47 LRRC8A LRRFIP1 LSM10 LSM12 LSM14B LSM3 LSM6 LSP1 LTO1 LUC7L LUC7L3 LURAP1L LY6E LYPLA2 LYRM1 LZIC MACROH2A1 MALSU1 MAML1 MANBAL MANEA MANF MAP1B MAP2K1 MAP4K5 MAP7D1 MAPK1 MARF1 MAT2B MBNL1 MBOAT7 MCCC1 MCRIP2 MCUB MDFIC MDM2 MED13L MED17 MEGF9 MEIS2 MEPCE METTL9 MEX3B MFAP1 MFAP5 MFGE8 MFSD12 MGAT1 MGME1 MGST1 MICALL1 MICOS10 MICU1 MID1IP1 MIF MIMS2 MINDY2 MIPEP MKRN2 MLF2 MLLT11 MLLT6 MLPH MLXIP MMP16 MMP17 MMUT MOGS MORC4 MOSPD2 MOV10 MPDZ MPI MPPE1 MPV17 MRFAP1 MRFAP1L1 MRGPRF MRM3 MRPL12 MRPL14 MRPL17 MRPL18 MRPL21 MRPL27 MRPL49 MRPS12 MRPS23 MRPS24 MRPS6 MRTO4 MSMO1 MSN MSRA MSRB3 MT1E MT1X MT2A MTA2 MTFP1 MTMR10 MXI1 MYBBP1A MYC MYCBP MYCBP2 MYL5 MYL6B MYO1B MYO1C MYO1D MYO5A MYO6 MYO9A MYOF NAA20 NAA40 NAAA NAB1 NACA NACC1 NACC2 NAGA NAGLU NAMPT NANS NARF NASP NAT9 NBAS NBN NBPF1 NCLN NCOA1 NCOA2 NCOR1 NCS1 NDEL1 NDUFA2 NDUFA8 NDUFB3 NDUFB4 NEDD8 NEGR1 NEIL2 NEK1 NEK9 NELFCD NETO2 NF1 NFATC4 NFIX NFKB1 NFKB2 NFKBIA NFKBIZ NGDN NGF NHP2 NIBAN1 NID1 NIF3L1 NINJ1 NLE1 NLGN2 NLRP1 NLRX1 NME1 NME3 NMI NNT NOB1 NOC2L NOCT NOL3 NOLC1 NOP16 NOP2 NOP56 NOTCH3 NPLOC4 NPM1 NPR3 NQO1 NR2C2 NR3C1 NRP1 NRP2 NSUN2 NT5E NTAN1 NTHL1 NTN4 NUAK1 NUCB2 NUCLEOLIN NUDCD2 NUDT14 NUDT2 NUDT9 NUMA1 NXN OAF OARD1 OAZ2 OCIAD2 OGFR OGT OLFML2A OLFML2B OLFML3 OPCML OPTN ORMDL3 OSBPL1A OSBPL3 OSTF1 OTUB1 OTUD5 OXSR1 P3H4 P4HA1 P4HA2 PABPC1 PABPC3 PABPC4 PACC1 PACRGL PACS2 PACSIN2 PAICS PALM PAM16 PANK3 PANK4 PARVA PATL1 PCDH18 PCGF3 PCGF5 PCID2 PCK2 PCM1 PCMTD1 PCMTD2 PCNX4 PCSK7 PCYOX1 PDCD4 PDE3A PDE5A PDGFRA PDGFRB PDHX PDK2 PDLIM1 PDLIM2 PDLIM4 PDP1 PDRG1 PDXP PEAK1 PEAR1 PELO PES1 PFDN2 PFDN5 PFKFB3 PFKL PFKM PFKP PFN2 PGAM1 PGAM4 PGF PGK1 PGRMC1 PGS1 PHACTR2 PHAF1 PHB1 PHF11 PHF23 PHF5A PHIP PHLDA1 PHLDA2 PHRF1 PI4KB PICK1 PID1 PIGC PIGK PIGX PIH1D1 PIK3CA PIM3 PINK1 PIP4K2A PIP5K1A PITHD1 PKM PKN1 PLAA PLAC9 PLAUR PLBD2 PLCD1 PLEKHF1 PLIN2 PLOD1 PLOD2 PLPP1 PLPP4 PLS3 PLSCR1 PLSCR4 PLXDC2 PLXND1 PMEPA1 PML PMP22 PMPCA PNISR PNMA2 PNPO PNRC1 PODN PODXL POGLUT3 POLR1C POLR1D POLR2D POLR2F POLR2H POLR2M POLR3A POLR3D POLR3E POLR3H POLR3K POPDC1 POPDC3 PPIC PPIF PPM1M PPME1 PPP1R21 PPP1R7 PPP2R3C PPP2R5B PPP3CB PPP6R1 PPP6R2 PRCC PRCP PRDX1 PRDX2 PRDX3 PREB PRKAR1A PRKG1 PRMT1 PRMT5 PRMT6 PROCR PROS1 PRPF31 PRPF38B PRPS1 PRR16 PRR5L PRRX1 PRSS23 PRXL2C PSAT1 PSD3 PSIP1 PSMA1 PSMA2 PSMA3 PSMA4 PSMA5 PSMA7 PSMB1 PSMB3 PSMC4 PSMC5 PSMD11 PSMD12 PSMD13 PSMD14 PSMD2 PSMD3 PSMD4 PSMD8 PSME1 PSME2 PTDSS2 PTGES2 PTGES3 PTGIS PTGR1 PTMA PTN PTP4A2 PTPN1 PTPN13 PTPRF PTPRG PTPRM PTRH2 PUF60 PUS1 PVR PXDC1 PXDN PXK PYGB PYGL QKI QTMAN RAB11FIP2 RAB13 RAB29 RAB30 RAB33B RAB3IL1 RABAC1 RABEPK RABGAP1 RABGAP1L RAD21 RAE1 RALBP1 RALGAPB RALGPS2 RAMP1 RANBP9 RAP2B RASA4 RASSF3 RBBP4 RBBP6 RBBP7 RBL2 RBM26 RBM3 RBM4 RBMS2 RBX1 RCBTB1 RCC1 RCC2 RCE1 RDH14 REXO4 RFX5 RHOC RHOD RHOQ RIMKLB RMDN1 RMP64 RNASE4 RNF113A RNF114 RNF115 RNF121 RNF126 RNF141 RNF167 RNF213 RNF24 RNF25 RNF31 RNF41 RNPEPL1 ROCK1 ROCK2 RPL11 RPL13A RPL17 RPL18 RPL23 RPL23A RPL27 RPL31 RPL35 RPL35A RPL37 RPL41 RPL7L1 RPL8 RPL9 RPP25L RPS10 RPS11 RPS14 RPS15A RPS19 RPS19BP1 RPS21 RPS24 RPS27L RPS29 RPS3 RPS6KA2 RPS9 RRAGC RRM2B RRP12 RRP7A RRP8 RRP9 RSL1D1 RSU1 RTF1 RTL6 RTN3 RUFY3 RUNX1 RUSC2 S100A10 SACK1G SAMD9 SAMD9L SAMHD1 SARAF SBF2 SCARF2 SCCPDH SCD SCN1B SCO2 SCP2 SCRG1 SCYL2 SDC2 SDE2 SDF2 SDF2L1 SDHAF4 SEC14L2 SEC22C SEC23B SEC31A SEC61B SEC61G SEL1L SELENOK SELENON SELENOS SENP3 SERAC1 SERPINB2 SESN1 SESN2 SESTD1 SF3B6 SFRP4 SFXN1 SGCB SGCD SGMS1 SGMS2 SGTA SH2B1 SH3BGRL SH3BP4 SH3BP5L SH3PXD2A SH3RF1 SH3RF3 SHB SHFL SHISA5 SHOC2 SIAE SIN3A SIN3B SINHCAF SIX1 SIX2 SLC12A6 SLC16A1 SLC16A3 SLC1A4 SLC20A2 SLC22A17 SLC22A23 SLC25A16 SLC25A20 SLC25A28 SLC25A3 SLC25A36 SLC25A4 SLC2A1 SLC35A1 SLC35C1 SLC35E1 SLC36A1 SLC36A4 SLC38A1 SLC38A12 SLC38A5 SLC38A6 SLC39A10 SLC44A1 SLC44A2 SLC50A1 SLC52A2 SLC66A3 SLC6A6 SLC6A8 SLC71A2 SLC9A6 SLF2 SLFN11 SLIRP SLIT3 SLX9 SMAD5 SMARCC2 SMC2 SMC6 SMG1 SMIM26 SMOX SNAI1 SNAPC1 SNRPB SNRPD2 SNRPD3 SNRPG SNTB1 SNU13 SNX11 SNX2 SNX21 SOAT1 SOCS5 SOD1 SOD2 SORT1 SOS1 SP1 SP100 SP110 SPAG9 SPARC SPATS2 SPATS2L SPG11 SPG21 SPIDR SPIN1 SPINDOC SPOCK1 SPON2 SPOUT1 SPPL2A SPRED1 SPRYD3 SPRYD7 SPTAN1 SPTBN1 SPTLC2 SPTY2D1 SRA1 SRC SRGN SRPK1 SRPX2 SRR SRSF5 SRSF9 SSR2 SSR4 ST3GAL1 ST3GAL4 STAG1 STAG2 STAM2 STAT2 STC2 STEAP1 STING1 STIP1 STK32B STK35 STK38 STK38L STMN3 STOML2 STS STX1A STX7 STXBP1 STYXL1 SUCLG2 SUCO SULF1 SULF2 SUMO2 SUPT5H SUPT6H SURF1 SURF4 SURF6 SV2A SWAP70 SYNE3 SYNGR2 SYNPO SYPL1 TACC1 TAF1B TAGLN TASOR TATDN1 TATDN2 TBC1D1 TBC1D2B TBC1D5 TBCA TBCK TBL2 TBP TBX2 TCEA1 TCEAL1 TCF20 TCF7L1 TEAD1 TEAD4 TECR TENT4A TEX10 TFAM TFPT TFRC TGFB3 TGFBR1 TGIF1 THBS3 THSD4 TIMM13 TIMP2 TIPARP TJAP1 TJP1 TJP2 TKT TLE3 TM2D2 TMBIM6 TMED1 TMED9 TMEM11 TMEM117 TMEM119 TMEM123 TMEM126B TMEM132A TMEM138 TMEM158 TMEM161A TMEM200B TMEM205 TMEM208 TMEM222 TMEM259 TMEM43 TMEM44 TMEM50A TMEM60 TMEM63B TMEM69 TMEM80 TMEM98 TMX2 TMX3 TMX4 TNFAIP3 TNFAIP8 TNFRSF10B TNFRSF10D TNFRSF12A TNIP1 TNS1 TNS2 TOM1L2 TOMM40 TOPORS TOR1A TP53INP2 TPBG TPD52L1 TPI1 TPMT TPP1 TPP2 TPST1 TPST2 TRABD TRAF2 TRAF4 TRAF5 TRAK1 TRAK2 TRAM1 TRAPPC14 TRAPPC2L TRAPPC8 TRIB2 TRIB3 TRIM11 TRIM16 TRIM21 TRIM22 TRIM37 TRMT10C TRMT112 TRMU TRPM7 TSC1 TSPYL2 TTC19 TTC28 TTC39C TTC4 TTI2 TTLL1 TUBA4A TUBB2A TUBB2B TUBB6 TUSC2 TUT4 TWIST1 TXN TXNL4B TXNRD1 TXNRD2 TYW1 UACA UAP1 UBAP1 UBB UBC UBE2D3 UBE2F UBE2J2 UBE2L6 UBE2O UBE3C UBE4A UBL4A UBL5 UBQLN4 UBTD2 UBXN4 UBXN7 UCK1 UCK2 ULBP2 ULK2 UNC119 UNC5B UPF3A UQCRFS1 UQCRH UQCRHL URB1 URGCP USF1 USP10 USP24 USP25 USP28 USP34 USP48 UTP14A UTRN VASP VAT1 VCAN VCL VCP VDAC1 VEGFA VEGFB VLDLR VMA12 VMA22 VPS13B VPS13C VPS25 VPS26A VPS35L VPS36 VPS41 VPS50 VPS53 VPS8 WARS1 WASF2 WASHC5 WDR1 WDR19 WDR20 WDR41 WDR45B WDR48 WDR54 WDR74 WDR77 WLS WNK1 WNT5A WRNIP1 WSB1 WSB2 WTAP WWC3 XPC XPO1 XPOT XRN1 XRN2 XYLT1 YDJC YES1 YKT6 YPEL3 YRDC YTHDF2 YWHAE YWHAQ ZBED4 ZBED5 ZBTB17 ZC3HAV1 ZCCHC24 ZDHHC16 ZDHHC2 ZFC3H1 ZFHX3 ZFP36L1 ZFP36L2 ZFP64 ZFP91 ZFYVE27 ZMYND8 ZNF207 ZNF282 ZNF302 ZNF395 ZNF408 ZNF444 ZNF526 ZNF532 ZNF609 ZNF621 ZNF664 ZNF740 ZNF777 ZNF787 ZNHIT1 ZNHIT3 ZPR1 ZYG11B

Column: jgenv02p0121s3.xlsx-Sheet1-Supplementary_Table_2_Genes_enriched_in_craniosynostosis_clusters_at_a_Bonferroni-corrected_p-value_less_than_0_05
Caption: genes that are enriched in craniosynostosis clusters at a Bonferroni-corrected p-value less than 0.05 **Additional file 3**  Supplementary Table 2  Click here for additional data file
Genes (221): ABRAXAS1 ACAP2 ACAT1 ADD3 AIDA AK3 ALAD AP3S1 ARL6IP5 ARMCX6 ASAP1 ASCC1 ASXL2 ATM AVPI1 BABAM2 BBS1 BBS2 BROX C14orf132 C2orf69 CCNI CD109 CD164 CD248 CD47 CD58 CDC25B CDK19 CEP63 CERT1 CGGBP1 CHMP4A CHRAC1 CMTM6 COQ2 CPEB2 CRTAP CRYZL1 CTDSP2 CTSK CUL4B CXCL12 CYBRD1 CZIB DBI DENND2B DGLUCY DIS3L DMXL1 DNAJC13 DPYD DPYSL2 DTNBP1 DUT DYNC2LI1 EFR3A EGFR EIF3F ELK4 EPB41L2 ERP29 ETAA1 FAM8A1 FBXL17 FBXO11 FCHO2 FIG4 FKTN GABARAP GABPA GALT GGPS1 GLCE GLUD1 GM2A GNPAT GOLM2 GTF2A1 GTF3A HAUS4 HECA HECTD1 HGSNAT HSD17B11 HTRA3 IDH1 IFT122 IFT22 IFT80 IGFBP5 ISCU JAK1 JAM3 KANK2 KIFAP3 KLHDC2 KYAT3 LACTB2 LAPTM4A LGALS3 LITAF LPAR1 LRBA LRP11 LRRC28 LYRM1 MANEA MARF1 MCCC1 MCUB MDFIC MEGF9 METTL9 MICU1 MMUT MPDZ MPV17 MRGPRF MYCBP2 NAB1 NAGA NBN NCOA1 NCOA2 NEGR1 NEK9 NF1 NFIX NR3C1 NTAN1 OGT OSBPL1A PABPC1 PABPC3 PABPC4 PATL1 PCM1 PCMTD2 PCYOX1 PDGFRA PDGFRB PFN2 PIGK PIGX PLPP1 PLSCR4 POGLUT3 POLR2M POPDC1 PPM1M PPP1R7 PPP2R3C PPP3CB PRCP PRKAR1A PRRX1 PTN PTP4A2 QTMAN RAB29 RALBP1 RALGAPB RALGPS2 RANBP9 RAP2B RBBP7 RBL2 RCBTB1 RNASE4 RTN3 RUFY3 S100A10 SAMD9L SBF2 SLC35A1 SLC36A4 SLC38A6 SLC44A2 SLC9A6 SLF2 SNTB1 SNX2 SNX21 SOS1 SP1 SPG11 SPG21 SPIDR SPIN1 SPPL2A SRR STAT2 SUCLG2 TACC1 TAF1B TASOR TBC1D5 TBCK TMEM119 TMEM126B TMEM50A TMX3 TMX4 TPP2 TRAPPC2L TRIM37 TSC1 TWIST1 UBTD2 ULK2 USP24 VEGFB VPS26A VPS8 WASF2 WDR19 WNK1 XRN1 ZFP36L2 ZNF302

Column: jgenv02p0121s3.xlsx-Sheet1-Unnamed_1
Caption: genes that are enriched in craniosynostosis clusters at a Bonferroni-corrected p-value less than 0.05 **Additional file 3**  Supplementary Table 2  Click here for additional data file
Genes (283): ABHD12 ADRM1 ALKBH5 AMIGO2 AMMECR1L AMPD2 APTX AREL1 ARFGAP1 ARFIP2 ARFRP1 ARHGEF18 ARPC5L ASB1 ATAD3B ATG101 ATG4B ATG4D B4GALT7 BAK1 BAZ1A BCAR1 BCAR3 BMS1 BOP1 BRPF1 BYSL BZW2 C19orf25 C2CD2L CAPN10 CBX4 CCDC137 CCDC51 CCNQ CCT3 CDR2L CHSY1 CMTM7 COG1 CREB3 CSRNP1 CYRIB DAGLB DDA1 DDX56 DESI1 DHX33 DNAJC5 DOHH DOLPP1 DPH2 DUS1L DUS2 EAF1 EARS2 EBNA1BP2 EDC3 EIF2B2 EIF2B3 EIF2B5 EIF4A1 EIF6 ELOA ELOF1 ELOVL1 ENC1 ENTR1 EOLA2 EPHA2 EXOSC4 FAM174A FAM219A FARSA FASTKD4 FBXO21 FLAD1 FLNC FOXD1 FURIN FXR2 GADD45A GADD45B GAK GDI1 GEMIN7 GJA1 GNL2 GPATCH4 GPT2 GRAMD1A GRB2 GRHPR GRWD1 GTPBP4 GYS1 GZF1 H3-5 HARS1 HARS2 HBEGF HGS HK2 HPCAL1 HPS6 HYAL2 IFFO2 IMP4 ISG20L2 KATNB1 KCNG1 KCTD5 KDM4B KIAA1191 KIFC3 KLC2 KLF16 KLHL18 LARS2 LEO1 LETM1 LIN7B LOXL2 LRP12 LTO1 LUC7L LYPLA2 MANF MAP7D1 MFSD12 MKRN2 MLF2 MLXIP MOGS MPI MRPL12 MRPS12 MRTO4 MTA2 MTFP1 MYBBP1A MYC NACC1 NANS NCLN NCS1 NEIL2 NLE1 NOC2L NOCT NOLC1 NOP16 NOP2 NRP2 NSUN2 OCIAD2 ORMDL3 OTUB1 OXSR1 P3H4 P4HA2 PACSIN2 PAM16 PANK4 PCGF3 PDLIM1 PDLIM4 PDXP PELO PES1 PFDN2 PFKL PFKP PHAF1 PHB1 PHRF1 PICK1 PID1 PLAUR PLOD1 PLPP4 PMEPA1 PMPCA PNPO POLR3A POLR3D POLR3E POLR3H PPP2R5B PPP6R1 PRMT1 PRPS1 PSMC4 PSMD13 PSMD2 PSMD8 PTDSS2 PTGES2 PTPRF PUF60 PUS1 RABAC1 RABEPK RCE1 RNF113A RNF121 RNF126 RRP12 RRP7A RRP8 RRP9 RUSC2 SACK1G SCO2 SDE2 SDF2L1 SEC14L2 SEC23B SEC61B SELENOS SFXN1 SGTA SH3BP5L SHB SIN3B SINHCAF SLC16A3 SLC25A20 SLC25A4 SLC2A1 SLC35C1 SLC35E1 SLC52A2 SNX11 SPOUT1 SPRYD7 ST3GAL1 STC2 STX1A STYXL1 SUPT5H SUPT6H SURF6 SYNGR2 SYNPO TBP TFPT TFRC TLE3 TMED9 TMEM11 TMEM208 TMEM259 TNFRSF12A TOMM40 TRABD TRAF4 TRAPPC14 TRIM11 TTC19 TTI2 TXNRD2 TYW1 UBE2J2 UBE3C UCK2 ULBP2 URB1 UTP14A VPS25 WDR74 WDR77 YDJC YKT6 YRDC ZBED4 ZBTB17 ZDHHC16 ZFP64 ZNF408 ZNF526 ZNF787 ZPR1

Column: jgenv02p0121s3.xlsx-Sheet1-Unnamed_2
Caption: genes that are enriched in craniosynostosis clusters at a Bonferroni-corrected p-value less than 0.05 **Additional file 3**  Supplementary Table 2  Click here for additional data file
Genes (507): AAMP ABCF3 ACIN1 ADAR ADGRL4 ADM ADPRS AEN AGTRAP AHSA1 AK2 AKR1B1 AKR1C1 ALAS1 ALDOA ALDOC ALG3 ALKBH2 AMBRA1 ANKRD37 ANKZF1 AP1S1 APBB1 ARHGEF25 ARIH2 ARLN ASF1A ASPH ATP5F1B ATP5MC1 ATP5MC2 ATP5MF B3GAT3 BAG3 BAMBI BAX BAZ2A BCAP31 BCCIP BCKDHA BEX1 BID BNIP3 BNIP3L BPNT1 BRD1 BRMS1 BTN2A1 BUD23 C19orf53 C1QBP CA12 CBR1 CCL2 CCNT1 CCT4 CCT7 CCT8 CDKN1A CDKN2AIP CFAP20 CHCHD2 CHORDC1 CHST11 CHTF8 CHTOP CIAO2A CKS1B CLDN12 CLDND1 CLK3 CLNS1A CNBP CNIH1 CNIH4 CNP CNPY2 COL7A1 COX7A2 COX7B COX7C CPOX CRCP CSNK2A1 CSTF1 CYB561A3 CYBA DAP3 DARS1 DCBLD2 DCP1A DCP1B DDIT4 DDX10 DDX23 DDX24 DDX47 DEDD2 DEXI DHX30 DIABLO DLG4 DMAC1 DNAJA1 DNAJA2 DNAJB2 DNAJC25 DNAJC7 DNMBP DNPEP DNTTIP2 DPAGT1 DPH7 DRG1 DTX3 E2F7 ECH1 ECHS1 EDARADD EGLN1 EIF3B EIF3D EIF4H EIF5A ELOB ENO1 ENO2 ERI3 ERO1A ETFB EXOSC2 EXOSC5 FAF2 FAH FAM162A FAM216A FAM53C FBXL19 FBXO30 FGF2 FKBP2 FKBP4 FTSJ3 G6PC3 G6PD GAPDH GCLM GDNF GEMIN6 GFER GFOD2 GFPT2 GIGYF1 GLA GPI GREM1 GRINA GRPEL1 GSTP1 GTF2F2 H1-2 HACD3 HDAC3 HDHD5 HEXIM1 HILPDA HINT1 HIVEP2 HNRNPC HSP90AA1 HSP90AB1 HSPD1 HSPE1 HSPH1 IER5 IFI6 IL11 IL6 ING4 IP6K2 IRF9 IRS1 ISG15 ITGB3 JAGN1 JMJD6 JUN KANSL2 KAT2A KDM3A KIAA2013 KLHL21 KRI1 KRT34 LAGE3 LANCL2 LAS1L LDB1 LDHA LDHB LDOC1 LIF LPXN LRIG1 LRRC47 LSM10 LSM12 LSM6 LUC7L3 LY6E MACROH2A1 MALSU1 MAML1 MANBAL MAP2K1 MBOAT7 MCRIP2 MDM2 MED17 MEIS2 MEPCE MFAP1 MGAT1 MGST1 MIF MLLT11 MLLT6 MLPH MRFAP1 MRFAP1L1 MRM3 MRPL14 MRPL17 MRPL18 MRPL21 MRPL27 MRPL49 MRPS23 MRPS24 MT1E MT1X MT2A MXI1 MYCBP MYL6B NAA20 NAA40 NAMPT NARF NASP NAT9 NDUFA2 NDUFA8 NDUFB3 NDUFB4 NEDD8 NELFCD NETO2 NFKB2 NFKBIA NFKBIZ NGDN NGF NHP2 NIF3L1 NINJ1 NLGN2 NME1 NME3 NOB1 NOL3 NOP56 NPLOC4 NPM1 NQO1 NRP1 NTHL1 NUCLEOLIN NUDT2 NUDT9 OAF OARD1 OAZ2 OGFR OTUD5 P4HA1 PACC1 PAICS PDHX PDRG1 PFKFB3 PFKM PGAM1 PGAM4 PGF PGK1 PGRMC1 PGS1 PHF23 PHF5A PHLDA1 PI4KB PIH1D1 PIM3 PIP5K1A PITHD1 PKM PLAA PLIN2 PLOD2 PML POLR1C POLR2D POLR2F POLR2H POLR3K PPIF PPME1 PRCC PRDX1 PRDX2 PRMT5 PRMT6 PRPF31 PRPF38B PSMA1 PSMA2 PSMA3 PSMA4 PSMA5 PSMA7 PSMB1 PSMB3 PSMC5 PSMD11 PSMD12 PSMD14 PSMD3 PSMD4 PSME2 PTGES3 PTGR1 PTMA PTPN1 PTRH2 RAE1 RBM4 RBX1 RCC1 RCC2 REXO4 RNF114 RNF167 RNF25 RNF31 RPL11 RPL13A RPL17 RPL18 RPL23 RPL27 RPL31 RPL35 RPL35A RPL41 RPL7L1 RPL8 RPL9 RPP25L RPS10 RPS11 RPS14 RPS15A RPS19 RPS19BP1 RPS21 RPS24 RPS27L RPS29 RPS3 RPS9 RSL1D1 RTL6 RUNX1 SARAF SDF2 SEC61G SELENOK SENP3 SERPINB2 SF3B6 SH2B1 SH3BP4 SLC16A1 SLC22A17 SLC22A23 SLC25A28 SLC38A5 SLC6A6 SLC6A8 SLIRP SMOX SNAI1 SNAPC1 SNRPB SNRPD2 SNRPD3 SNU13 SOD1 SOD2 SPATS2 SPINDOC SPTY2D1 SRC SRGN SRPK1 SRPX2 SRSF9 SSR2 SSR4 ST3GAL4 STEAP1 STIP1 STK35 STOML2 SUCO SURF4 TATDN2 TBCA TBL2 TENT4A TEX10 TFAM TIMM13 TIPARP TJAP1 TM2D2 TMED1 TMEM132A TMEM138 TMEM158 TMEM161A TMEM205 TMEM222 TMEM44 TMEM63B TMX2 TNFAIP3 TNFRSF10B TNFRSF10D TNIP1 TOPORS TOR1A TPBG TPI1 TPST1 TRAF2 TRIM16 TRIM21 TRMT10C TRMT112 TRMU TSPYL2 TTC4 TUBA4A TUSC2 TXN TXNL4B TXNRD1 UBAP1 UBB UBC UBE2O UBL4A UBL5 UBQLN4 UCK1 UNC119 UQCRFS1 UQCRH UQCRHL URGCP USF1 USP10 VCP VDAC1 VEGFA VMA12 WDR20 WDR45B WDR54 WNT5A WRNIP1 WTAP XPC YTHDF2 ZFYVE27 ZMYND8 ZNF207 ZNF282 ZNF395 ZNF444 ZNF609 ZNF740 ZNF777 ZNHIT1 ZNHIT3

Column: jgenv02p0121s3.xlsx-Sheet1-Unnamed_3
Caption: genes that are enriched in craniosynostosis clusters at a Bonferroni-corrected p-value less than 0.05 **Additional file 3**  Supplementary Table 2  Click here for additional data file
Genes (431): ABLIM1 ACACA ACAN ACTA2 ADAMTS2 ADGRA2 ADIRF ADM2 AEBP1 AFAP1 AHNAK AHNAK2 AKAP12 AKR1A1 AKT3 ALCAM ALPL ANK2 ANKRD50 ANTXR1 ANXA11 ANXA2 ANXA4 APLP2 APP APPL1 ARHGAP10 ARHGAP17 ARHGAP21 ARHGAP23 ARHGAP5 ARHGEF10 ARHGEF12 ARMCX3 ARSB ASAP3 ATF7 ATL1 ATP11C ATP8B1 ATP8B2 ATP9A BLTP1 C1orf198 C6orf89 CALD1 CALHM2 CAMK2D CAP2 CAST CCDC92 CCNYL1 CCPG1 CD9 CDC42BPA CDC42BPB CDH11 CHMP3 COG5 COL11A1 COL14A1 COL8A2 COMMD2 COPZ2 CPQ CRIP1 CRIP2 CRYAB CTBP2 CTDSPL CTNNA1 CTNNBIP1 CTSA CYP2U1 CYSTM1 CYTH3 DAAM2 DAB2IP DAG1 DBNDD2 DCLK1 DDAH1 DDHD2 DDR2 DDX19B DHCR24 DNAAF9 DNAJC10 DOCK1 DSP DSTN EBF1 ECM2 EDIL3 EEA1 EHBP1L1 ELOVL5 ENAH ENDOD1 ENPP2 ENTPD5 EPS15 EPS8 ERAP1 ESYT2 EXOC4 FABP3 FAM180A FARP1 FBLN1 FBLN2 FBLN5 FBN1 FBXL7 FBXO4 FBXW2 FCHSD2 FERMT2 FHIP2A FHL1 FKBP9 FNBP1 FNIP2 FSTL1 FZD4 FZD7 GALNT1 GALNT16 GAS1 GGT5 GLG1 GLIS2 GLUD2 GMDS GNAQ GNB4 GNS GPC6 GPNMB GRAMD2B GSTK1 GYG1 HABP4 HAPLN3 HEATR5A HECTD2 HERC1 HEXA HS1BP3 HS6ST1 HSPB2 HSPG2 HTRA1 ID4 IFITM2 IFT52 IGF1R IGF2R IGFBP2 IL11RA IL13RA1 IMPACT IQGAP1 ITGA6 ITGBL1 JAG1 JAK2 JDP2 KAZN KDM1B KIAA1217 KIDINS220 KIF3B KLF3 KLF4 LAMA1 LAMA4 LAMB2 LAMC1 LAMP1 LAMP2 LARP6 LATS2 LCMT1 LEPR LEPROT LHFPL2 LIMD1 LIMS2 LMO7 LPCAT4 LPP LRCH3 LRP1 LSP1 LURAP1L LZIC MAP1B MAP4K5 MAPK1 MBNL1 MED13L MEX3B MFAP5 MFGE8 MID1IP1 MINDY2 MIPEP MMP16 MORC4 MOSPD2 MSMO1 MSRA MSRB3 MTMR10 MYL5 MYO1B MYO1C MYO1D MYO5A MYO6 MYO9A MYOF NAAA NAGLU NBAS NBPF1 NCOR1 NEK1 NIBAN1 NID1 NLRP1 NNT NOTCH3 NPR3 NR2C2 NTN4 NUCB2 NUDT14 OLFML2A OLFML2B OLFML3 OPTN OSBPL3 OSTF1 PACS2 PALM PANK3 PARVA PCDH18 PCGF5 PCK2 PDCD4 PDE3A PDE5A PDLIM2 PDP1 PEAK1 PEAR1 PHACTR2 PIK3CA PIP4K2A PKN1 PLAC9 PLBD2 PLCD1 PLEKHF1 PLS3 PLXDC2 PLXND1 PMP22 PNMA2 PODN PPIC PPP1R21 PRKG1 PROS1 PRR16 PRR5L PRSS23 PRXL2C PSAT1 PTGIS PTPN13 PTPRG PTPRM PXDN PXK PYGB PYGL QKI RAB11FIP2 RAB30 RAB33B RAB3IL1 RABGAP1 RABGAP1L RAMP1 RASA4 RASSF3 RBM3 RBMS2 RHOD RHOQ RIMKLB RMDN1 RNF115 RNF141 RNPEPL1 ROCK1 ROCK2 RPS6KA2 RRAGC RSU1 SCCPDH SCD SCN1B SCP2 SCRG1 SCYL2 SDC2 SEC22C SEC31A SEL1L SELENON SERAC1 SESTD1 SFRP4 SGCD SGMS1 SGMS2 SH3BGRL SH3PXD2A SH3RF3 SHOC2 SIAE SIX1 SIX2 SLC12A6 SLC1A4 SLC25A16 SLC25A3 SLC36A1 SLC38A1 SLC39A10 SLC66A3 SLFN11 SLIT3 SMC6 SMG1 SOAT1 SORT1 SPAG9 SPATS2L SPOCK1 SPON2 SPTAN1 SPTBN1 SPTLC2 STAG1 STAM2 STING1 STK32B STK38 STS STX7 SULF1 SULF2 SURF1 SWAP70 SYNE3 TBC1D2B TCEA1 TCF7L1 TEAD1 TEAD4 TGFB3 THBS3 THSD4 TIMP2 TJP1 TJP2 TMEM117 TMEM43 TMEM60 TNS2 TP53INP2 TPD52L1 TPMT TPP1 TRAF5 TRAK1 TRAK2 TRAM1 TRAPPC8 TRIB2 TRIB3 TRPM7 TTC28 TTC39C TTLL1 UACA UBE2F UBE4A UPF3A USP25 USP34 USP48 UTRN VAT1 VCAN VCL VPS13B VPS13C VPS35L VPS36 VPS41 VPS50 WARS1 WASHC5 WDR41 WWC3 XPOT XYLT1 ZCCHC24 ZDHHC2 ZFHX3 ZNF532 ZNF621 ZNF664 ZYG11B

Column: jgenv02p0121s3.xlsx-Sheet1-Unnamed_4
Caption: genes that are enriched in craniosynostosis clusters at a Bonferroni-corrected p-value less than 0.05 **Additional file 3**  Supplementary Table 2  Click here for additional data file
Genes (97): ACTN1 ACTN4 ADAMTS14 ADARB1 AMMECR1 ANKRD1 ARHGEF2 ARPC4 ARSJ ATP10A ATP10D ATP13A2 AVEN BMP1 CAP1 CAVIN1 CDC42EP1 CDKN2B CHAC1 CHPF CHST15 CHST3 CHSY3 COBLL1 COL12A1 COL5A1 COL5A2 CSPG4 CSRP1 CTH DACT1 DAPK3 DOK1 ENTPD7 EZR FBLIM1 FITM2 FSTL3 GOSR2 GPCPD1 GRB10 HSPB7 IMPDH1 INPP5A ITGA11 KCNK6 KCTD15 KIF1C KRT7 LIMK2 LRRC8A LRRFIP1 MICALL1 MMP17 MSN NACC2 NDEL1 NLRX1 NUAK1 NXN OPCML PCSK7 PHLDA2 PODXL PPP6R2 PREB PVR PXDC1 RHOC RNF41 SCARF2 SESN2 SH3RF1 SLC20A2 SLC38A12 SLX9 SPARC SPRYD3 SRA1 STK38L STMN3 TAGLN TBC1D1 TGFBR1 TNS1 TOM1L2 TPST2 TUBB2A TUBB2B TUBB6 UAP1 UNC5B VASP VLDLR VPS53 WDR1 WSB2

Column: jgenv02p0121s3.xlsx-Sheet1-Unnamed_5
Caption: genes that are enriched in craniosynostosis clusters at a Bonferroni-corrected p-value less than 0.05 **Additional file 3**  Supplementary Table 2  Click here for additional data file
Genes (194): ADSS2 AHRR AK5 ANKRD28 ARHGEF40 ATF1 ATP5F1A ATP5MJ B2M BEX3 BRD8 BRMS1L CAMK2N1 CAMLG CAMTA1 CASP6 CAV1 CBX3 CCNG1 CEP43 CETN3 CIBAR1 CNPY3 CPT1A CREBL2 CROT CSF1 DCAF8 DDX17 DDX5 DEK DPY30 DTX3L DYNLT2B DZIP1 EIF2AK2 EIF3E EMP2 ENTREP3 ERLIN1 EXTL2 FAM111A FAS FBXO17 FEZ1 FTH1 GIGYF2 GLE1 GLO1 GLOD4 GLRX5 GLUL GNG11 GNPDA2 GPR137 GSTM1 GSTM2 GSTM4 HADH HAUS1 HDGF HMGN4 HNRNPH2 HPS3 HSDL2 IARS2 IFI27L1 IFI35 IFIT3 IFIT5 IFNAR1 IFT25 IL10RB IL17RC IRF2 IRF2BP2 ITGB3BP KBTBD2 KCTD3 KCTD9 KRIT1 LSM14B LSM3 MAT2B MGME1 MICOS10 MIMS2 MOV10 MPPE1 MRPS6 NACA NFATC4 NFKB1 NMI NT5E NUDCD2 NUMA1 PACRGL PCID2 PCMTD1 PCNX4 PDK2 PFDN5 PHF11 PHIP PIGC PINK1 PLSCR1 PNISR PNRC1 POLR1D POPDC3 PRDX3 PROCR PSD3 PSIP1 PSME1 RAB13 RAD21 RBBP4 RBBP6 RBM26 RDH14 RFX5 RMP64 RNF213 RNF24 RPL23A RPL37 RRM2B RTF1 SAMD9 SAMHD1 SDHAF4 SESN1 SGCB SHFL SHISA5 SIN3A SLC25A36 SLC44A1 SLC50A1 SLC71A2 SMAD5 SMARCC2 SMC2 SMIM26 SNRPG SOCS5 SP100 SP110 SPRED1 SRSF5 STAG2 STXBP1 SUMO2 SV2A SYPL1 TATDN1 TBX2 TCEAL1 TCF20 TECR TGIF1 TKT TMBIM6 TMEM123 TMEM200B TMEM69 TMEM80 TMEM98 TNFAIP8 TRIM22 TUT4 UBE2D3 UBE2L6 UBXN4 UBXN7 USP28 VMA22 WDR48 WLS WSB1 XPO1 XRN2 YES1 YPEL3 YWHAE YWHAQ ZBED5 ZC3HAV1 ZFC3H1 ZFP36L1 ZFP91
